Gene lists read by software from the paper's tables and supplementary files (Rummagene). Names were converted to human gene symbols, whatever the organism studied; row order is not kept.

Genes (53): POLK, SERPINA10, PRRC2C, HDAC4, MTA1, NTMT2, OAF, MAPKBP1, ZCCHC2, LGMN, PPP1R14D, TSPAN4, BACE1, YBEY, TNIP1, LRP4, ZBTB37, PRKCD, RNF152, TJP2, RNF144B, CAPRIN2, OSGIN1, SLC1A6, TC2N, LARGE2, DNM1L, PDPR, ADAMTSL1, GRAMD1B, IGLL1, CPPED1, GANC, S100B, ARHGAP1, GSTT1, TAAR1, BATF3, DDX24, CASP3, DAZAP1, TMEM229B, SBNO2, LSP1, PALLD, SCN3B, MIER2, RD3, JAM3, SIK3, ATP6V1C2, TYRO3, GATAD2A
Column: 13071_2020_4047_MOESM5_ESM.xlsx-cis-source_name
Caption: downstream were searched, and 73 mRNAs would be cis-regulated by 38 lncRNAs (Additional file **5**)  Additional file 5: Data S5. The cis- and trans-target genes predicted for differentially expressed lncRNAs

Genes (1085): NPAS2, DPP10, ITGA3, SLC7A3, NOCT, UBE2O, GPAM, TMEM229B, METTL4, MDN1, PTCHD3, SLC41A3, HEPH, RCBTB1, NMNAT3, PCNX1, RYR2, ROMO1, CREM, CCL17, LPL, DTNA, PER2, QSOX2, THRB, SMARCAL1, TPK1, STON1, COL21A1, TMEM65, ATM, ABL2, FAM76B, DUSP8, CUBN, SRSF10, SYT14, ZNF532, PER3, PAK1, TMEM245, NCOA6, EDAR, GYG1, UBE4B, TRPC4, TMEM132D, NTMT2, DENND6A, JAM2, GJB6, ABCB11, HMBOX1, SOCS2, HNRNPK, CARS1, TXNDC16, DCAF1, B3GALNT2, GPSM2, PRICKLE2, RPAIN, SLC25A12, KL, MTA1, SCAF8, IL22RA2, PROX1, GBE1, SEC16A, C1GALT1C1, C1orf167, NEU3, MTRF1, CEP44, RHOT1, BACE1, MFF, MMP10, MMP13, HOOK3, DUS2, PHF14, FBXL7, ADD1, ETV4, MFAP3L, ASAP1, HPS1, PHLDB2, TNIP1, PI4K2B, H1-0, GSTT1, AMPD3, LRRFIP2, SGCG, TBXT, MEF2A, VDAC2, HNF4A, ACOD1, HMGA2, UBE2I, NPDC1, ATG13, PLA2G4A, DNAJC11, LSP1, EPB41, SLC13A1, TPD52, SIRT1, NIBAN2, KIF27, OLFML1, SESN1, KBTBD11, SIRAL1, FYCO1, LDHA, MND1, ADGRD1, FHOD3, FAM81A, EME1, FAM171A1, ELF1, NR4A3, BATF3, MKS1, ARHGAP1, ATP11B, MISP, VPS50, GTF3C5, CNOT1, THADA, GOLM1, MAP2, EPS15L1, TAAR1, ETFDH, KLHL5, KCNMA1, CHRNA5, ALG6, FBXW2, LUC7L, BPTF, REEP2, FDFT1, CACNA1D, OCRL, ENPP7, PBRM1, CACNB2, NUDT5, ARHGAP11A, IKZF2, WDR24, WIPI2, ACVR1, APBB2, ARPC4-TTLL3, NOS1, CD274, HMCN1, TMEM169, SOX13, KAT2B, TRAPPC13, MAFG, FGD3, POP5, UBIAD1, ATP2B1, PTGDS, ADGRG2, KLHL21, CHD9, CTTN, MAP7D2, WDR11, NFYA, NPAT, ARPC1A, POSTN, VCL, TLK2, PSAP, TSPOAP1, DACH1, B3GNT7, QKI, GPRC5B, MAT2A, FDPS, FAM3D, ATP6V1C2, ANKLE2, FAM13A, FST, HPS3, IBTK, NPL, LRP4, ZFHX4, PRR5, TMPRSS13, LIMCH1, ANO5, ENAH, TRPV2, PDZD2, STAT3, CDC42EP4, FAN1, ZC3H7B, MITF, P3H3, LGMN, BEND6, ME1, ANGEL2, CAMK2G, NOX1, EPN2, MAP3K3, ADAM22, MICALL2, TEAD1, CPLANE2, PPP1R16B, BEST4, CPO, TPM1, EIF4B, NPHP1, BMAL2, SLC1A6, ZBTB20, CS, PLCL2, F5, TMEM213, PLCB4, SLC35A5, LZIC, SAMHD1, FLRT2, PTPN5, NPM3, TP53I11, TTC3, EZH2, PRKACA, RFC4, IGFBP1, LTO1, RNF138, MYBL1, KIF1B, IQSEC1, CTBP1, ZRANB1, CDKL5, PRSS23, VDAC3, INPP5A, BCLAF3, AP3B2, PHC3, B3GALNT1, PTPRC, PKIG, GNA14, SERINC5, RNF111, DCAF12, RCBTB2, PSMD14, PCMTD2, COL4A5, MTHFD1L, MEP1A, FBXO25, KIF21A, CCDC82, CASK, HBM, RHBDD2, PCDH11X, ATXN2, SORBS2, DEPDC5, CAB39L, CEP85L, ETNPPL, SVIL, ADNP, ATG5, EPHA5, CASP3, RIMS2, ARHGEF11, SNX24, NAT9, OTOP2, POLL, BLCAP, EYA3, DNTTIP2, HESX1, RAB3IL1, MOB2, GGA3, PPP4R1, DOCK10, SCOC, ZNF648, SEMA5A, UNK, APC, NEK1, NUDT12, RPGRIP1L, MTMR14, GRID2, RHBDD1, SUPT20H, PHRF1, CEPT1, STS, P4HA1, SLC25A19, CHRDL2, ARSG, TBC1D5, RASGEF1B, PCLAF, ADAMTS4, ADGRG6, SLC28A3, AMT, ATXN1, FAXDC2, PIK3R1, CYP3A5, ATE1, ZNF512B, TPPP, SBF1, TTBK1, PELI1, RXRA, XPNPEP2, TMEM50B, KIFC3, PDE8A, DDX24, MAEA, PALM2AKAP2, STING1, UMAD1, C2CD3, HDAC4, KCNB1, LMO7, ABLIM3, TPM4, NFKBIZ, MID1IP1, ALKBH1, TSPAN4, ZNF831, PHF20, MEGF10, KLF12, ACOT9, PLEKHG1, PARD3, ISLR, RNFT1, PLD5, RIMBP2, PARP14, ZBTB37, ROPN1L, XYLB, HSPH1, TICRR, FREM2, TEAD3, BAZ2B, KDM4B, KIAA0825, SLC22A3, PPARA, SLC6A20, ADARB1, NEO1, HAVCR1, FEM1C, TPGS2, SLC5A11, DOCK7, USP54, FASTKD3, PLCH2, CRCP, STYK1, CPT1A, NR1D2, ZNF423, DPF3, FGF1, SRGAP3, HMGCS1, SLC30A10, SLC6A14, NUDT4, AADAT, NAV2, RPS14, PMP22, KLHL36, ARHGAP22, CEBPB, RBBP8NL, POLK, PIEZO1, ANKHD1, HMOX2, KCNK17, ZMYM4, CD7, ATXN7L1, SLC22A15, WASHC4, PPP2R3C, SLC35G1, DNM1L, ORAI2, NEMP1, AKIP1, STAU2, FNDC3A, ATP11C, CACNA1G, AP1S2, SCLY, HTATIP2, IKZF3, ABCC5, PIKFYVE, COA7, RALGAPA2, CYRIB, SCN9A, P2RX5, EDEM1, FAM53A, HCFC2, ZCCHC17, CFLAR, MED12, CYP51A1, PRDM15, AFG3L2, ANLN, CEP152, CTH, PUSL1, BEAN1, SSRP1, PCDH10, COL24A1, PPP2R2C, ALDH1L2, CNOT7, TNXB, TAB3, RNPC3, ATOSB, TBC1D16, THAP4, ODF2L, DPYD, ATF1, KANK1, TINAG, MAP3K8, FBXO34, SHPRH, ZNF507, MBNL2, PIK3CG, SENP6, LNX1, FRYL, CSF3R, CSAD, HNRNPH3, SMARCD3, TNFRSF6B, DISP1, PDPR, LYG2, TRAK1, MAST4, STXBP5, GRAMD2B, MAP4, IQCH, SFPQ, TKFC, BIRC6, EP400, PROSER2, SMYD4, L3MBTL4, GALNT15, SOAT1, SPAG9, CIART, CHD6, ABCC9, JAM3, AQP5, RMND5A, ECE1, ADAMTS18, UNKL, SULT1B1, MOB3B, DDC, UPP1, DNAJC15, OAF, LIPI, CTTNBP2NL, FRMD8, SATB2, DAAM2, ACSBG1, CENPC, ZNF704, ZFP2, MTX2, ZNF518B, ETFRF1, KTN1, MYO9B, F13A1, CNIH4, SLC19A1, PTGS2, CARD11, RFLNA, FOXN3, ADAM23, SEC31A, KIAA1958, WBP4, VRK1, CYFIP2, ADAMTS17, RNF220, STARD13, NFKB1, ZHX3, NR3C2, ARID1A, SORBS1, ORMDL1, ATP13A2, CUL5, ST6GAL1, PRRC2C, AIFM3, EXTL2, ADD3, USP43, SYNRG, THNSL2, GDF10, RASD1, HAPLN1, RTKN, GON4L, PANK1, GPHN, HPSE, KIAA0408, TMEM86A, AKAP12, HPS5, OSBPL3, GNB1L, KLHL15, SLC2A6, DLC1, RIMS1, KALRN, KCTD20, S100A9, PITPNC1, RFK, CABLES2, MGAT5, EXD3, STRBP, ZFYVE26, DHRS3, UBN1, TC2N, C1QC, GBF1, RUFY2, LRRC28, ZCCHC2, SCARB1, ST14, TCF3, IL18BP, ANO1, AHNAK2, MVB12B, ATOSA, PRKG2, IL18, FGG, S100B, YBEY, WDR59, SETBP1, SIX4, CAMKK2, SOCS3, CACNA1C, GYS2, GRAMD1B, LARGE2, RBM26, MAPK6, AKAP7, LCA5L, FBXL5, PRMT3, ZFAND2A, LCOR, SQLE, RASA4, GSAP, LIMS2, PXYLP1, FMNL2, CLTCL1, LZTS2, RUSC2, NDUFAF6, PDE7A, FRS3, OSGIN1, AFF2, PLIN2, NRP2, LSM14A, RNF144B, PI3, RNF152, NUFIP2, RNF223, CD300LG, DGKB, WDSUB1, TTLL9, MCAT, HLX, GPM6B, TIFA, RWDD2B, PPARD, IFI27L2, SCMH1, PRRC2B, MMP9, PRDM11, KYAT3, TAF8, NOS2, NFATC1, NRXN1, TUT4, CLCN5, PPP1R14D, MAGI1, MTFR1, IL6R, TBC1D14, GLB1L2, CCR9, FBLN1, HEATR5A, SGMS1, TLN2, RD3, ZNF536, IWS1, GPR149, SACK1B, CHAF1B, DROSHA, OSR2, COL27A1, ABCG8, THSD4, RASAL3, SEMA6D, MEIS2, DDX59, TJP2, KCNT2, ANKRD6, GATAD2A, TBL1XR1, WEE1, RIC1, CCNL2, AIMP1, ANK2, PXDC1, ELAVL4, FCRL4, DDI2, MSI2, VAMP2, HYKK, MECOM, RGS6, TENT4A, VEZF1, CACNB1, ZFHX3, MFAP5, CENPL, VAMP7, TEAD4, PCM1, NOXO1, NDRG4, JMJD1C, MBNL1, FHDC1, RNF216, GLT1D1, WWC1, ABCB1, CPPED1, FOXP1, SETX, SLC23A1, PON2, PKM, WASHC1, BRD10, SIK3, ZDHHC23, COL17A1, RBM27, B4GALT1, MAST2, RARRES1, SLC36A4, ACSL4, ATP10D, TIAM2, MAP3K4, PITPNM2, MAP3K13, ATL2, CD244, SUGCT, ATP8B4, CAPRIN2, SEBOX, ADH1C, ITGA2, TYK2, TASP1, UBA6, COPS8, PPIP5K1, EVI5L, TNRC6C, AOC1, GANC, NWD2, BIN3, CSNK1G1, AGFG1, RALGDS, PTBP1, RASSF9, SCUBE2, ZNF319, RARB, REPS1, KLHL3, PKNOX1, RBBP8, MBD4, PTX3, TAF2, BPNT1, ATG7, HOXB7, WDR37, LEF1, CDC45, PACSIN3, TP73, CCDC85C, SLC9A3, STK38L, DAB2, SLMAP, VSTM4, IRF8, RABGAP1L, MIPOL1, DENND2B, RALB, PCLO, THUMPD2, TOMM40L, PI16, RASGEF1A, PRKAG1, PODN, NGEF, MCF2L2, RCSD1, PTAFR, DAZAP1, TDRD1, MTHFR, PLXNA4, GPR132, TMEM174, PTPRS, MYO9A, CCDC88A, CLOCK, SPRY1, RAB3B, FRMD4B, CCKAR, MCF2L, MYLK3, CYBRD1, SLTM, LGI1, CABIN1, SIPA1L2, MXRA8, EPB41L1, DMBT1, ITGAD, USP44, CIP2A, VNN1, CD44, ITGB4, CARD19, TRHDE, CHPT1, FOXP2, ST3GAL3, ZNF644, TBC1D2, SH3PXD2A, CA13, ENPP2, SLC31A1, ZNF384, TYRO3, GGACT, RBFOX2, KDSR, SH3D19, E2F2, BACH2, ST7L, TUBGCP4, ARHGEF5, GSTA2, TTBK2, FBLIM1, ALDOC, PPP2R3B, IGLL1, MEP1B, DHRS7B, ANK1, RAP1GAP2, B3GALT5, SLC6A18, TMCO4, KCNQ1, FETUB, ANP32A, ADGRL3, POLN, MCL1, GLOD5, ARRDC2, SLC4A7, PRKCD, SLC25A48, SIRT4, RRBP1, PPARGC1A, STXBP5L, GRK5, HIC1, PPEF2, DIP2A, SLC44A5, LPAR3, BPHL, RHOBTB1, SUSD2, TIPE1, PCNT, TUBD1, HERC4, GLDC, CDIP1, NELFA, DHCR24, C14orf180, ENY2, PLEKHF1, TRPS1, MAPKAPK3, RHOV, SLC4A11, PIAS2, DENND4C, FBXO30, DDO, AMOTL1, SPOCK2, RAG2, MAPKBP1, METTL6, PACRGL, ITFG2, TBXAS1, GTPBP10, PIK3CB, ZNF516, SUN1, TGM3, FAM222A, FILIP1L, TMIGD1, TRMT10C, U2AF1, MYCN, NPR3, RAB9B, IDI1, CARF, PFKP, RAD54B, IL22, WASF3, CCNY, ATP8A2, SNX16, IFNAR1, PTBP2, GSDME, HNRNPA3, KAT6B, ORMDL3, SETDB1, RPRD2, FADS2, MIER2, ART1, RASSF7, DLG2, PALLD, STRN3, SASH1, IP6K1, CBFA2T3, STBD1, SLC26A3, COL5A2, EIF4G1, COBL, ASNS, RNF185, PFKFB3, SAMD11, LRP8, HBA1, CALB1, RGS16, SUMF1, PDCD1LG2, SLC45A1, PIGQ, RASSF6, VMP1, PCK1, SCN3B, NAV3, ANKRD27, UNC79, LEKR1, TAC1, C8A, SBNO2, SYT1, WBP1L, SYNE2, LMLN, ADGRG1, KIF2C, SUCLG1, CNOT4, DIAPH2, DAG1, FNIP2, STX17, DMXL1, GSN, TFF2, TNRC6B, PDGFD, CNTRL, SSH1, FAT3, TNS3, HSP90AB1, KLHDC8A, CEP192, ANO10, CDK11A, OSER1, NDRG1, SLC16A3, USP10, CUEDC2, CYTH1, EFCC1, GARNL3, PDS5B, FOXD1, ZNF521, EPN3, GK, FRY, KCTD15, ADAMTSL1, SLC26A6, BMAL1, CASTOR2, UBAP2L, MYO5B, NAE1, RAPGEF2, ENO1, EIF2S1, NET1, BABAM2, CLASP1, CD101, IL1R2
Column: 13071_2020_4047_MOESM5_ESM.xlsx-trans-GeneSymbols

Genes (1146): DDC, CEBPB, RAP1GAP2, MITF, NOCT, MEF2A, MTHFR, CNOT1, CEP192, RNF185, KCNMA1, CUL5, SUN1, STX17, ATP10D, GCOM1, SLC25A48, PROSER2, BLCAP, COL17A1, HIC1, SASH1, CABLES2, MBNL1, MBD4, PPP1R16B, GGA3, ELF1, HPSE, HOOK3, FAM171A1, KIAA0825, LZIC, SLC23A1, RBM26, SOCS3, B4GALT1, PRKCD, SFPQ, ARRDC2, ARHGAP22, ZNF532, LCOR, TSPOAP1, F13A1, EIF4G1, HESX1, PER3, IL1R2, GDF10, ITGA3, HBA1, SLC22A3, GLOD5, RASGEF1A, RASSF7, MYBL1, BCLAF3, ROMO1, ATXN2, ABCC5, RARRES1, ZNF521, ETV4, LZTS2, PCMTD1, DGKB, WASF3, AMPD3, CCNL2, IL18, SLC6A20, MFF, TMEM62, SLC41A3, TPD52, EPB41L1, AKAP12, CENPC, HMCN1, SLC35G1, SEC16A, CD244, PDZD2, SIRT4, MGAT5, AGFG1, TEAD4, PTGDS, FAM81A, RAB3IL1, MRTFB, RIMS2, ARID1A, GRAMD1B, CNOT4, ZNF831, VAMP2, TUBD1, LPAR3, IRF8, TLN2, ECE1, RASSF6, THNSL2, NFYA, C1QC, OLFML1, TEAD1, SETX, TPK1, MAST2, ADAM22, ME1, GSTA2, WDR11, ATG13, ZNF704, PACRGL, ATXN1, WASHC4, TIAM2, RNF152, FASTKD3, MAFG, CAPRIN2, RHOV, FDPS, RFLNA, MBNL2, HPS1, NEMP1, PRKAG1, SNX24, SVIL, DIP2A, ATM, ART1, SLC25A12, AFF2, ENY2, HPS3, SETBP1, CREM, RCBTB2, TUT4, PALLD, KLHDC8A, MEP1A, PPEF2, CCR9, PMP22, SLC5A11, KYAT3, PXDC1, UNK, ADAM23, TICRR, LEF1, SUGCT, PTCHD3, TPM1, LYG2, ORMDL1, AKIP1, HLX, PLCH2, GBF1, SORBS2, QKI, FAM13A, DAG1, PTPN5, PDGFD, STXBP5, PAK1, HERC4, RAD54B, RPRD2, IL22, IWS1, PRDM11, CNTRL, TAC1, CHAF1B, UBA6, SIPA1L2, TCF3, PIKFYVE, CSAD, CSNK1G1, B3GNT2, ORMDL3, TYRO3, PPARD, TRMT10C, COL21A1, IFNAR1, ABCB1, CEPT1, KLF12, HOXB7, HDAC4, TRHDE, ATXN7L1, SYT14, FRMD8, MFAP3L, RFK, KIF2C, ZNF536, PCLO, GKAP1, EIF4B, SLC6A18, MAP2, CACNA1C, ORAI2, P4HA1, TBC1D16, FRS3, CALCOCO2, STARD13, CPT1A, FOXP2, SPRY1, COL5A2, MC5R, PRICKLE2, LRRC28, MTFR1, RABGAP1L, SLC28A3, TTBK2, SAMHD1, METTL4, PARD3, PECAM1, STON1, B3GALNT2, GRK5, SLC26A6, ATF3, ARHGEF11, FBXO34, HCFC2, ANK2, GSTT1, NMNAT3, TBXT, TPM4, IDI1, FRMD4B, OSER1, DHRS3, QSOX2, JAM3, RYR2, HAAO, PIK3R1, RASGEF1B, SPOCK2, EPS15L1, SH3BGR, PI4K2B, VDAC3, OTOP2, LSM14A, MVB12B, IRAG1, CHD9, GBE1, STBD1, LUC7L, ADH1C, RASSF9, SLC38A4, FDFT1, RRBP1, THUMPD2, MCF2L2, ZCCHC2, AIFM3, MAPKAPK3, ARHGAP11A, WBP4, CIART, TUBGCP4, RALB, OAF, E2F2, RNPC3, RPS14, PER2, USP10, MEIS2, FXR1, PPARGC1A, ATG7, EDEM1, SLC1A6, PXYLP1, FAM76B, PPP2R3B, KLHL3, FABP2, TRPV2, GPR149, NPHP1, LNX1, ANGEL2, DAB2, PIK3CG, PROX1, LGMN, TMEM174, PI16, ABCG8, SLC31A1, FAM3D, PON2, ANKRD6, THRB, IL22RA2, ARSG, BACE1, PLEKHG1, ADAMTSL1, GYS2, WBP1L, MEGF10, PRRC2B, GATAD2A, ARHGEF5, KAT6B, TYK2, TEAD3, VEGFD, ABLIM3, UBE4B, ITGA2, HEPH, RHOT1, PCDH11X, EPN2, MYO9A, RALGDS, NOX1, TNIP1, CTBP1, PRDM15, RBBP8NL, XPNPEP2, MAP3K4, XYLB, DENND4C, IP6K1, HEATR5A, RNF144B, FAT3, KCTD20, RUFY2, CYTH1, CSF3R, WWC1, PHF14, MYLK3, TSPAN4, NEU3, RTKN, PACSIN3, ZNF507, COL27A1, CLOCK, EXTL2, CENPL, SYNE2, RNF111, IKZF3, VCL, CYBRD1, TBC1D2, TAF8, CACNA1G, L3MBTL3, P2RX5, TRANK1, ADGRL3, NPDC1, PIEZO1, AADAT, PRRC2C, NUDT4, DDI2, NPM3, KIF1B, OSR2, SH3D19, GON4L, PTBP2, SIRAL1, MAP3K13, LDHA, NPAT, CD44, CAMKK2, FCRL4, HNF4A, NAE1, SLTM, LCA5L, TRPS1, DPP10, OSGIN1, ATP8A2, COL4A5, CCKAR, SEC31A, CDK11A, RNFT1, NET1, NOXO1, PTAFR, OSBPL3, THSD4, CASTOR2, APBB2, L3MBTL4, SLC4A7, FBXW2, RHOBTB1, SUPT20H, TASP1, MIPOL1, PCNX1, DROSHA, CFLAR, KLHL15, TRIM2, LEKR1, WASHC1, PDS5B, ROPN1L, MXRA8, AFG3L2, ZNF423, PDPR, SYT1, BMAL2, FBXL5, KANK1, POLK, TMEM229B, DCAF12, PIGQ, PCNT, DUSP8, PLXNA4, KRAS, ACVR1, SERPINA10, NWD2, PTPRC, BACH2, ZBTB37, CTTNBP2NL, OGN, EYA3, GMNN, ETNPPL, MYO5B, PANK1, HMGCS1, HTATIP2, MIER2, NTMT2, ASAP1, BATF3, ENAH, BPNT1, SLC4A11, KCNT2, SEMA6D, TFF2, INPP5A, SCARB1, SLC25A19, SLC7A3, CHPT1, SEBOX, UBE2O, AP3B2, PDE8A, GARNL3, KDM4B, MKS1, CEP85L, CYP3A5, BEST4, TLK2, KLHL36, PCMTD2, PELI1, MICALL2, SESN1, SLC45A1, IQSEC1, PFKP, MMP1, SLC6A14, SEMA5A, MISP, PHRF1, FBXL7, TTBK1, WDSUB1, B3GALT5, MDN1, TENT4A, DTNA, NGEF, ZFAND2A, FOXD1, SLC22A15, TBC1D5, UBN1, KTN1, SMYD4, MAST4, UBE2I, TRAPPC13, RNF138, CARF, CASK, CEP44, DNAJC11, ZFHX3, NIBAN2, EPHA5, SCAF8, GPM6B, PKM, GNA14, SULT1B1, LRRFIP2, NFATC1, MAP3K8, WIPI2, PPARA, LIPI, COL24A1, PTPRS, CACNB2, ASPA, RARB, RAB3B, CAMK2G, CD274, PUSL1, ABCB11, SIX4, ANLN, SENP6, TBC1D14, KIAA1958, CLASP1, TAF2, GUCY1A1, RBM27, FGF1, SBF1, POLL, CD300LG, MTA1, NUFIP2, FAM222A, ZFYVE26, MAP7D2, EFCC1, PSAP, CD7, GPRC5B, COBL, HSP90AB1, C14orf180, ARPC4-TTLL3, CCDC82, RALGAPA2, HNRNPA3, MAGI1, BPHL, SRSF10, KCTD15, SSRP1, ETFDH, FOXN3, ANKRD27, PRKG2, CDKL5, DDX59, TTC3, DENND6A, FBLIM1, ADARB1, TIPE1, RASA4, ANO5, ANK1, ARHGAP1, RIC1, MTHFD1L, TJP2, CTH, FHOD3, HYKK, TBXAS1, PITPNC1, SCOC, SLC2A6, KDSR, CCDC88A, CBFA2T3, PARP14, STXBP5L, CDC45, STING1, HAPLN1, RAB4A, CD36, TGDS, GANC, CUBN, FAXDC2, WDR37, RNF223, TMPRSS13, S100B, TAAR1, NEO1, ZC3H7B, HMOX2, RASD1, POSTN, MMP9, CPLANE2, NOS1, ALG6, FABP6, HNRNPH3, FYCO1, ALKBH1, BRD10, SLC36A4, FRY, NEK1, CARS1, MEP1B, SCN9A, GALNT15, WDR59, RAB9B, ST7L, TRMT6, VMP1, EPN3, RUSC2, DAZAP1, SSH1, KIAA0408, RCSD1, SCMH1, RXRA, DNAJC15, ACOD1, GPAM, AIMP1, CALB1, PRKACA, EPB41, VRK1, RAPGEF2, TNRC6C, CCDC85C, YBEY, MSRA, PKIG, ACOT9, SOCS2, UNC79, TMEM245, FBXO25, BIN3, FADS2, TKFC, NAV2, TNRC6B, SMARCAL1, KCNB1, SLC44A5, ALDH1L2, RUFY3, MOB2, LIMS1, GSDME, LIMS2, RASAL3, SLC26A3, ZPLD1, PI3, VEZF1, GRID2, WEE1, NMRK1, FLRT2, RD3, NR3C2, GSN, RBBP8, DPF3, ZMYM4, EME1, GALNT1, FREM2, DUS2, SERINC5, STYK1, POP5, SLMAP, RPAIN, ENO1, SUCLG1, FETUB, AMT, KCNQ1, CNOT7, PCM1, NDC80, DCAF1, ATL2, BMAL1, EP400, VSTM4, NFKB1, MSI2, NPL, SGCG, SYNRG, TTC39A, PHF20, ZHX3, EZH2, LMO7, ATF1, CS, ODF2L, ZNF518B, ADGRD1, GLT1D1, RIMS1, LSP1, S100A9, MOB3B, DIAPH2, ZNF644, DOCK10, SACK1B, KLHL21, MECOM, ATP8B4, TMEM86A, PLD5, IGLL1, MID1IP1, BTBD3, FRYL, NPR3, CEP152, CA13, IL6R, LTO1, CASP3, ISLR, THADA, KIF27, B3GNT7, SPAG9, ACSL4, TINAG, ABCC9, METTL8, TMEM50B, MYCN, STRN3, RAG2, ELAVL4, P3H3, RGS6, RPGRIP1L, ARPC1A, C1orf167, REEP2, CACNA1D, ZFHX4, TRPC4, ADD1, BPTF, TTLL9, TGM3, AMOTL1, DOCK7, SLC19A1, CYP51A1, KALRN, TMEM132D, VAMP7, AKAP7, GTPBP10, THAP4, ATE1, MAPK6, PSMD14, ATP11C, HMGA2, CLTCL1, ACSBG1, SIRT1, FGG, LMLN, SOX13, EXD3, DNTTIP2, PLA2G4A, ZNF384, NR4A3, AURKA, TRAK1, CMTR2, HAVCR1, UBIAD1, PLS1, PITPNM2, SLC30A10, FMNL2, TNFRSF6B, GYG1, ZNF648, GK, BAZ2B, ENPP2, CPO, ANKLE2, SMARCD3, SLC9A3, ZNF319, DACH1, SQLE, ZBTB20, NDUFAF6, MND1, TIFA, PHLDB2, SRGAP3, TP53I11, ADNP, COA7, PCDH10, NELFA, ANO10, SCUBE2, AOC1, NR1D2, TBL1XR1, FST, PPP2R2C, DDX24, IFI27L2, UBAP2L, LGI1, GPR132, VPS50, KCNJ16, DNM1L, PCLAF, SBNO2, BABAM2, ITGAD, RHBDD1, CDC42EP4, TMC3, ADD3, CRCP, MAP4, IGFBP1, MED12, STK38L, TAB3, BORA, PTGS2, NUDT5, GPHN, SLC16A3, TPGS2, KAT2B, DMXL1, ATP11B, IL18BP, NRXN1, CARD11, ADAMTS18, COPS8, AP1S2, FHDC1, KIF21A, XKR9, PBRM1, ADGRG1, VNN1, EDAR, DOCK9, PDCD1LG2, TNXB, ATOSB, DLG2, PHC3, SATB2, ANO1, GNB1L, MAP3K3, HBM, MTX2, PLIN2, WDR24, TM4SF4, ATP6V1C2, NPAS2, GGACT, LRP8, FBXO30, ZNF512B, ETFRF1, PPIP5K1, SUMF1, TDRD1, JMJD1C, KL, ZNF516, SOAT1, ST6GAL1, PPP1R14D, CHRDL2, LARGE2, LIMCH1, NAV3, TOMM40L, MGST1, CCNY, NAT9, FEM1C, RFC4, B3GALNT1, CLCN5, NFKBIZ, SCLY, SIK3, STAU2, JAM2, UNKL, SLC13A1, ZRANB1, ITGB4, CTTN, UPP1, KCNK17, REPS1, F5, CHRNA5, POLN, GTF3C5, FNIP2, NDRG4, RNF216, SUMO1, UBE2D3, FGD3, SH3PXD2A, NUDT12, ST14, HMBOX1, CPPED1, RHBDD2, RGS16, MCF2L, CACNB1, KLHL5, MCL1, FBLN1, TMEM169, ABL2, ALDOC, RBFOX2, USP44, ST3GAL3, FAN1, PLCL2, HPS5, METTL6, NOS2, IKZF2, ZDHHC23, EVI5L, STAT3, FAM53A, SETDB1, ENPP7, LPL, GLDC, RCBTB1, GLB1L2, TMIGD1, PTBP1, CUL2, GOLM1, LGALS8, APC, CYFIP2, PTX3, TC2N, DLC1, ITFG2, RIMBP2, AHNAK2, ATG5, PRR5, PPP2R3C, CYRIB, DAAM2, MAT2A, PKNOX1, U2AF1, PLEKHF1, IQCH, PRMT3, RMND5A, MMP7, ZCCHC17, PDE7A, TXNDC16, DEPDC5, SUSD2, PFKFB3, C2CD3, DISP1, CABIN1, CAB39L, CCL17, USP54, TP73, MAEA, ANP32A, CDIP1, FNDC3A, TNS3, OCRL, CHD6, ABCA13, ADAMTS4, TPPP, NCOA6, IBTK, DDO, MYO9B, KIFC3, SCN3B, NDRG1, PIAS2, USP43, ADAMTS17, GPSM2, ADGRG2, CARD19, HNRNPK, GSAP, PLCB4, KBTBD11, PIK3CB, NRP2, H1-0, PODN, UMAD1, C1GALT1C1, DENND2B, LRP4, FOXP1, MMP13, ZFP2, ATP2B1, TMCO4, MTMR14, CUEDC2, RWDD2B, CIP2A, VDAC2, ATOSA, CNIH4, MFAP5, HSPH1, BEAN1, PALM2AKAP2, BIRC6, PRSS23, C8A, DHCR24, QTGAL, ASNS, GJB6, MCAT, MTRF1, PCK1, GRAMD2B, SAMD11, DHRS7B, STRBP, MAPKBP1, PPP4R1, DPYD, AGTPBP1, SGMS1, ATP13A2, SNX16, TMEM65, STS, EIF2S1, BEND6, SLC35A5, SHPRH, ADGRG6, ANKHD1, MMP10, RNF220, DMBT1, TMEM213, AQP5, FILIP1L, HHLA2, SORBS1, CD101
Column: 13071_2020_4047_MOESM4_ESM.xlsx-Sheet1-source_name
Caption: ≥ 0.8 and P ≤ 0.05, a total of 95 lncRNAs were co-expressed with 15**4**  Additional file 4: Data S4. The target genes predicted for differentially expressed lncRNAs

Paper: PMC7118956 (part 1 of 2)
